Paper: PMC5928369
Source: Rummagene, which extracts columns of genes from supplementary tables. Genes are given as human symbols even where the study used another organism, and not in the table's order.

Column: MOL2-12-630-s008.xlsx-All_Data-Gene_Symbol; MOL2-12-630-s007.xlsx-All_Data-Unnamed_21
Caption: statistically significant change in abundance between K562‐STI‐R and K562 cell lines (Fig. 1, Tables **S1**)  Table S2. Comparison of the abundances of MAPK‐ERK superpath related phosphopeptides in K562 vs. K562‐STI‐R cells  Click here for additional data file
Genes (1475): AAAS, AAK1, AATF, ABCC1, ABCF1, ABL1, ABRAXAS2, ACACA, ACIN1, ACLY, ACSS2, ACTL6A, ADD1, ADD2, ADNP, AFDN, AFF4, AGAP3, AGFG1, AGPS, AHCTF1, AHNAK, AHSG, AIFM1, AKAP1, AKAP11, AKAP13, AKAP8, AKAP8L, AKT1, AKT1S1, ALDOA, ALYREF, AMBRA1, AMPD2, ANAPC1, ANK1, ANKHD1, ANKLE2, ANKRD11, ANKRD17, ANKRD54, ANKS1A, ANLN, ANP32B, ANXA2, AP3B1, AP3D1, APBB1IP, APC, APEH, API5, APTX, ARAF, ARAP1, ARFGAP2, ARFGEF2, ARGLU1, ARHGAP11A, ARHGAP12, ARHGAP17, ARHGAP19, ARHGAP21, ARHGAP22, ARHGAP30, ARHGAP35, ARHGAP5, ARHGAP6, ARHGEF11, ARHGEF12, ARHGEF18, ARHGEF2, ARHGEF7, ARID1A, ARID3A, ARID4A, ARID4B, ARK2N, ARMC10, ARMCX3, ARRB1, ASB3, ASMTL, ATAD2, ATF2, ATF7, ATG16L1, ATG4B, ATN1, ATP11B, ATP11C, ATP13A1, ATP5F1B, ATP6V0A2, ATP7A, ATRIP, ATRX, ATXN2, ATXN2L, ATXN7L3B, BAG3, BAG4, BAG6, BAIAP2, BAZ1A, BAZ1B, BAZ2A, BBLN, BCKDHA, BCKDK, BCL10, BCL11A, BCL7B, BCLAF1, BCOR, BCR, BET1L, BICD2, BIN2, BLOC1S3, BLTP3A, BLTP3B, BMP2K, BMS1, BOD1L1, BRAF, BRAT1, BRCA1, BRD1, BRD2, BRD4, BRD8, BRDT, BRWD1, BUD13, BYSL, BZW1, BZW2, C1orf21, C1orf35, C1orf52, C2CD5, C9orf78, CAAP1, CACNB2, CAD, CALM3, CAMK1D, CAMKK2, CAMSAP2, CANX, CARD9, CARHSP1, CARMIL1, CARMIL2, CASC3, CASKIN2, CBARP, CBFA2T3, CBFB, CBLL1, CBX3, CBX5, CCAR2, CCDC12, CCDC137, CCDC138, CCDC14, CCDC25, CCDC6, CCDC61, CCDC8, CCDC82, CCDC86, CCDC9, CCDC97, CCM2, CCNB2, CCND2, CCNK, CCNL2, CCNY, CCNYL1, CCP110, CD22, CD2AP, CDAN1, CDC23, CDC26, CDC37, CDC42BPA, CDC42EP1, CDCA3, CDCA7L, CDCA8, CDK1, CDK11A, CDK11B, CDK12, CDK13, CDK16, CDK2, CDK5RAP2, CDK7, CDR2, CDS2, CENPC, CENPU, CEP152, CEP170, CEP43, CEP85L, CERS4, CERS5, CERT1, CGGBP1, CGN, CHAF1A, CHAF1B, CHAMP1, CHD1, CHD3, CHD4, CHEK1, CHERP, CHLSN, CHMP2B, CHTF18, CIAPIN1, CIRSR, CLASP1, CLASP2, CLCC1, CLCN7, CLIC1, CLIP2, CLN3, CLN6, CLNS1A, CLSPN, CLTA, CNOT12, COIL, COPA, COPB2, CORO7-PAM16, CPSF2, CPSF4, CRAMP1, CRK, CRKL, CRTC2, CRTC3, CSDE1, CSNK1G3, CTDSPL2, CTNNA1, CTPS1, CTPS2, CTR9, CTTN, CTU2, CUL4A, CUX1, CWC22, CYBRD1, DAPK2, DAXX, DBN1, DCAF6, DCK, DCP1A, DCP1B, DCP2, DCTN1, DDA1, DDI2, DDX10, DDX18, DDX20, DDX21, DDX23, DDX24, DDX39A, DDX3X, DDX41, DDX42, DDX46, DDX5, DDX51, DDX54, DDX55, DEK, DENND1A, DENND4A, DENR, DGCR8, DHCR7, DHX16, DHX34, DIDO1, DIP2B, DKC1, DLGAP4, DMD, DMTN, DMXL1, DNAJA2, DNAJB6, DNAJC1, DNAJC17, DNAJC19, DNAJC6, DNMT1, DNTTIP2, DOCK11, DOCK2, DOCK6, DOCK7, DOCK8, DOK3, DOT1L, DPF2, DPH2, DTD1, DTL, DTNBP1, DUS3L, DUT, DYNC1I2, DYNC1LI1, DYNC1LI2, DYRK1A, E2F7, EAF1, EAF2, EAPP, EBAG9, EDC3, EDC4, EEF1B2, EEF1D, EEF1G, EEF2, EEF2K, EEIG2, EFHD2, EHBP1, EIF1AD, EIF2A, EIF2AK1, EIF2B5, EIF2S2, EIF3A, EIF3B, EIF3C, EIF3D, EIF3E, EIF3F, EIF3G, EIF3K, EIF3M, EIF4B, EIF4EBP1, EIF4ENIF1, EIF4G1, EIF4G2, EIF4G3, EIF4H, EIF5, EIF5B, EIF6, ELAVL1, ELL, EME1, EML4, ENSA, ENTR1, ENTREP2, EPB41, EPB41L2, EPN2, EPPK1, EPRS1, ERCC5, ERCC6L, ERICH1, ERLIN1, ESF1, ESS2, ESYT1, ESYT2, ETV6, EVI5, EVL, EXOC1, EXOC4, F11R, FAM133B, FAM186B, FAM193A, FAM53B, FAM53C, FAM76B, FANCI, FANCM, FASN, FBXO42, FCHO2, FFAR2, FGD6, FHOD1, FIP1L1, FKBP15, FKBP4, FLII, FLNA, FLNC, FNBP1, FNBP4, FNIP1, FNTA, FOXJ3, FOXK1, FOXK2, FRYL, FTH1, FTSJ3, FUBP1, FUBP3, FUNDC2, FXR2, G3BP1, G3BP2, GAB1, GAB2, GABRE, GAPDH, GAPVD1, GAS2L1, GATAD2A, GATAD2B, GBF1, GCFC2, GEMIN6, GFPT1, GIGYF1, GIGYF2, GINS2, GIT1, GMIP, GNAS, GNL1, GNL3L, GOLGA4, GOLPH3, GORASP2, GPALPP1, GPBP1L1, GPHN, GPKOW, GPN1, GRAMD1A, GRK2, GRK6, GSE1, GSK3B, GTF2F1, GTF2I, GTF3C1, GTF3C3, GTF3C4, GTPBP1, GTPBP4, GTSE1, GYPA, GYS1, H1-10, H1-4, H1-5, H1-6, H2AX, H3-3B, HACD3, HAT1, HBE1, HBS1L, HCFC1, HCLS1, HDAC1, HDAC2, HDAC7, HDGF, HDGFL2, HELB, HELLS, HELZ, HEMGN, HEPH, HERC1, HERC2, HIC2, HIPK2, HIRA, HIRIP3, HIVEP2, HLA-C, HLTF, HMGA1, HMOX1, HNRNPA0, HNRNPA1, HNRNPA2B1, HNRNPC, HNRNPD, HNRNPF, HNRNPH1, HNRNPK, HNRNPL, HNRNPM, HNRNPU, HSP90AA1, HSP90AB1, HSPA1A, HSPA8, HSPB1, HSPD1, HSPH1, HTATSF1, HTT, HUWE1, IBTK, ICE1, IFI16, IGF2BP1, IGF2BP2, IGF2BP3, IGF2R, IKZF1, IKZF2, IL16, ILF3, ILRUN, IMPA2, INCENP, INO80, INPP5D, INPPL1, INTS12, IPCEF1, IRF2BP1, IRF2BP2, IRF2BPL, ISL2, ITPRID2, ITSN2, IWS1, JMJD1C, JPT1, JRKL, JUNB, JUND, KAT5, KAT7, KDM1A, KDM3A, KDM3B, KDM5C, KHDRBS1, KHSRP, KIAA0319, KIAA0930, KIAA1143, KIDINS220, KIF1C, KIF21A, KIF23, KIF2C, KIF3A, KIF4A, KLC1, KLC2, KLC4, KLF16, KLHDC4, KMT2A, KMT2B, KMT2D, KPNA2, KPNA3, KRABD3, KRI1, KRIT1, KRT10, KRT18, KRT8, KSR1, L3MBTL2, LARP1, LARP1B, LARP4, LARP4B, LARP7, LAS1L, LAT2, LATS1, LBR, LCK, LCP1, LEMD2, LEMD3, LEO1, LEPR, LIG1, LIG3, LIMA1, LIMD1, LIMD2, LIN37, LMBRD1, LMNA, LMNB1, LMNB2, LMTK2, LPGAT1, LPIN2, LRFN1, LRRFIP1, LRRFIP2, LRWD1, LSM14A, LSP1, LSR, LUC7L, LUC7L2, LUC7L3, LUZP1, LYN, LZTS2, MACC1, MACF1, MACIR, MACO1, MACROH2A1, MADD, MAGEB1, MAK16, MAP1A, MAP1B, MAP1S, MAP2K2, MAP3K1, MAP3K20, MAP3K7, MAP3K8, MAP4, MAP4K4, MAP7D1, MAPK1, MAPK6, MAPKAPK5, MARCKS, MARCKSL1, MAST2, MAST4, MATR3, MBD2, MCM2, MCM3, MCM4, MCM6, MCRS1, MDC1, MDN1, MED1, MED14, MED24, MEF2C, MEPCE, MFAP1, MFF, MGME1, MIA2, MICA, MICALL2, MICB, MIDEAS, MIEF1, MIGA2, MIS18A, MKI67, MLF1, MLF2, MLLT10, MMS19, MOK, MON2, MORC2, MPHOSPH10, MPHOSPH8, MPST, MPZL1, MRE11, MREG, MRPS16, MRTFA, MS4A1, MSANTD2, MSH6, MSN, MTA1, MTA2, MTCL2, MTDH, MTFR1, MTFR1L, MTMR12, MTMR2, MTMR3, MTMR9, MTX3, MYBBP1A, MYC, MYCBP2, MYH10, MYH9, MYL12A, MYO18A, MYO19, MYO5A, MYO9B, MZT2B, NAA10, NAA15, NACA, NADK, NAP1L1, NAPRT, NAV1, NBAS, NBEAL2, NCAPD2, NCAPG, NCAPH, NCAPH2, NCBP1, NCF1, NCF2, NCF4, NCKAP5L, NCOA3, NCOA5, NCOA7, NCOR1, NCOR2, NDC1, NDE1, NDRG2, NDRG3, NDUFV3, NEDD1, NEDD4L, NEK1, NEK9, NELFB, NELFE, NEMF, NES, NF1, NFATC2, NFATC2IP, NHERF1, NHSL3, NIBAN2, NIPBL, NKTR, NMD3, NMT1, NOC2L, NOL8, NOLC1, NOM1, NONO, NOP14, NOP2, NOP56, NOP58, NOPCHAP1, NOSIP, NPM1, NSFL1C, NSRP1, NSUN2, NSUN5, NUCKS1, NUCLEOLIN, NUFIP2, NUMA1, NUP133, NUP153, NUP155, NUP188, NUP205, NUP214, NUP50, NUP98, OCIAD1, OGFR, OSBP, OSBPL11, OSBPL3, OSBPL8, OSTF1, OSTM1, OTUD4, OTUD5, OTUD7B, PA2G4, PABIR1, PABIR2, PABPN1, PACS1, PAGE1, PAGE5, PAGR1, PAICS, PALLD, PALM2AKAP2, PANK2, PARN, PASK, PATL1, PAXBP1, PBRM1, PCBP1, PCBP2, PCIF1, PCM1, PCNP, PCYT1A, PDAP1, PDCD4, PDCD5, PDCL, PDCL3, PDE4A, PDHA1, PDIA6, PDLIM1, PDLIM4, PDLIM5, PDPK1, PDS5A, PDS5B, PEA15, PELO, PELP1, PEX1, PEX19, PFDN4, PFKP, PGK1, PGM2, PGM3, PGRMC1, PGRMC2, PHACTR2, PHACTR4, PHF10, PHF14, PHF20, PHF3, PHF6, PHF8, PHIP, PHLDB1, PHRF1, PI4K2A, PI4KA, PI4KB, PIAS1, PIEZO1, PIK3C2A, PIK3C2B, PIK3CD, PJA2, PKMYT1, PKN1, PKP3, PLCG1, PLEC, PLIN3, PML, PNKP, PNN, PNPLA2, PNPT1, POGZ, POLA1, POLA2, POLD3, POLL, POLR1E, POLR1G, POLR3E, POP1, POP5, PPAN, PPHLN1, PPIG, PPIP5K2, PPM1F, PPM1G, PPP1R11, PPP1R12A, PPP1R14A, PPP1R2, PPP1R3D, PPP1R7, PPP1R9B, PPP2R5A, PPP2R5D, PPP2R5E, PPP4R1, PPP6R1, PPP6R3, PPRC1, PRAM1, PRAME, PRCC, PRIMPOL, PRKAA1, PRKAR1A, PRKAR2A, PRKAR2B, PRKCB, PRKCD, PRKCQ, PRKD2, PRKDC, PRKRA, PROSER2, PRP4K, PRPF31, PRPF38A, PRPF38B, PRPF40A, PRR12, PRRC2A, PRRC2B, PRRC2C, PSD3, PSEN1, PSIP1, PSMA3, PSMA5, PSMB5, PSMF1, PSRC1, PTBP1, PTGES3, PTPN12, PTPN7, PUM1, PUM2, PURB, PUS1, PWP1, PXN, QSER1, R3HDM2, RAB11FIP1, RAB11FIP2, RAB8A, RABEP1, RABGAP1, RABL6, RAD18, RAD23B, RAD9A, RAF1, RALBP1, RALGAPA1, RALGAPA2, RALY, RANBP1, RANBP10, RANBP2, RANBP3, RAP1GAP, RAPGEF6, RASA3, RASAL3, RAVER1, RB1, RB1CC1, RBM10, RBM12, RBM14, RBM15, RBM17, RBM22, RBM25, RBM33, RBM34, RBM39, RBM7, RBM8A, RBMX, RBMX2, RCC1, RCC2, RCHY1, RCOR1, RCSD1, REEP4, RELCH, REPS1, RER1, RETREG2, RETREG3, RFC1, RFX7, RGS10, RGS14, RHBDF2, RIC1, RIC8A, RICTOR, RIF1, RIOK1, RIOK2, RIPK1, RIPOR2, RMDN3, RNF113A, RNF139, RNF20, RNF213, RNPS1, RO60, ROCK1, ROCK2, RPAP3, RPL12, RPL14, RPL15, RPL22L1, RPL23A, RPL30, RPL37, RPLP0, RPLP1, RPLP2, RPRD2, RPS10, RPS11, RPS14, RPS17, RPS2, RPS27L, RPS28, RPS3, RPS3A, RPS6, RPS6KA6, RPS6KC1, RPTOR, RREB1, RRN3, RRP12, RRP1B, RRP36, RRP8, RRP9, RSF1, RSL1D1, RSRC2, RTF1, RTN4, RUNX3, RWDD2B, RYBP, SAAL1, SAC3D1, SACK1A, SACK1B, SAFB, SAMSN1, SARNP, SART1, SASH3, SATB2, SBNO1, SCAF1, SCAF11, SCAF4, SCAMP2, SCFD1, SCML2, SCRIB, SDAD1, SEC16A, SEC22B, SEC31A, SEC61B, SEC62, SEMA4B, SEMA4D, SENP3, SEPSECS, SETD1A, SETD2, SETMAR, SETX, SF1, SF3A1, SF3A3, SF3B1, SF3B2, SFSWAP, SGPP1, SGTA, SH2D3A, SH3BP5L, SH3GL1, SH3KBP1, SH3PXD2A, SHC1, SHCBP1, SIN3A, SIPA1, SIPA1L1, SIRT2, SKA3, SKI, SKIC2, SLBP, SLC16A1, SLC1A5, SLC35H1, SLC38A1, SLC39A7, SLC4A1AP, SLC4A7, SLC7A9, SLFN13, SLIRP, SLTM, SMAP2, SMARCA2, SMARCA4, SMARCA5, SMARCAD1, SMARCC1, SMARCC2, SMC1A, SMC3, SMC4, SMG1, SMG7, SMG9, SMIM1, SMIM13, SMN2, SNAP23, SNAPC5, SNRNP200, SNRPA1, SNX17, SNX2, SNX29, SON, SORBS2, SORT1, SOS1, SOWAHA, SP1, SP100, SP140, SPAG5, SPAG9, SPECC1L, SPEN, SPG21, SPINDOC, SPN, SPNS1, SPTA1, SPTB, SPTBN1, SPTBN5, SQSTM1, SRCAP, SRFBP1, SRP72, SRPK1, SRPRA, SRRM1, SRRM2, SRSF1, SRSF10, SRSF11, SRSF2, SRSF3, SRSF4, SRSF6, SRSF7, SRSF9, SSB, SSH2, SSRP1, SSX1, SSX2IP, STAG2, STARD10, STARD3NL, STARD8, STAT3, STAT5A, STAT5B, STAU1, STIM1, STK10, STK11IP, STK26, STMN1, STMN2, STRIP1, STRIP2, STRN, STRN3, STT3B, STUB1, STX4, STXBP5, SUDS3, SUGP1, SUPT6H, SUV39H2, SUZ12, SYAP1, SYNJ1, SYNRG, SZRD1, TACC1, TACC3, TAF9, TAGLN2, TAL1, TAOK2, TAOK3, TBC1D10B, TBC1D15, TBC1D2, TBC1D2B, TBC1D4, TBC1D5, TBXA2R, TCEA1, TCF12, TCF23, TCF3, TCHH, TCOF1, TELO2, TERF2, TERF2IP, TFAM, TFAP4, TFE3, TFEB, TFPT, TFR2, TGS1, THEMIS, THOC1, THOC5, THRAP3, THUMPD1, TIAM2, TIMELESS, TIMM44, TIMM50, TJAP1, TJP1, TJP2, TK1, TLE3, TLE6, TLK1, TLK2, TLN1, TMC8, TMEM184B, TMEM230, TMEM87A, TMEM9, TMPO, TMX1, TMX2, TNFRSF10A, TNFRSF8, TNIK, TNIP1, TNK1, TOE1, TOM1L1, TOMM20, TOMM34, TOMM70, TOP2A, TOP2B, TOPORS, TOR1AIP1, TOX4, TP53, TP53BP1, TP53BP2, TP53I11, TPD52L2, TPI1, TPR, TPX2, TRA2A, TRA2B, TRAF1, TRAFD1, TRAM1, TRIM24, TRIM25, TRIM28, TRIP10, TRIP12, TRMT112, TRPM7, TSC2, TSC22D4, TSLIG2, TSSC4, TTC7B, TTF1, TTK, TUBA1B, TUBA1C, TUT4, TVP23C, TWF1, TWF2, TXLNA, TXLNG, U2AF2, UBA1, UBAP2L, UBE2J1, UBE2O, UBE2V1, UBE3A, UBE4B, UBL7, UBN1, UBR4, UBR5, UBTF, UBXN7, UCK2, UFD1, UFL1, UIMC1, ULK1, UNC13D, UNC93B1, UNG, UNK, UPF1, USP10, USP11, USP15, USP16, USP20, USP24, USP34, USP36, USP37, USP39, USP42, USP7, USP8, USP9X, UTP14A, UTP18, UTP3, UVSSA, VAMP4, VASP, VDAC1, VDAC2, VIM, VIRMA, VPS13D, VPS35, VPS50, VRK3, WAC, WAPL, WARS1, WAS, WASHC2A, WASHC2C, WDHD1, WDR20, WDR26, WDR3, WDR4, WDR43, WDR44, WDR55, WDR62, WDR7, WDR74, WDR75, WDR77, WIPI2, WNK1, WNT2B, WRAP53, WTAP, WWTR1, XAB2, XPC, XPO4, XPR1, XRCC6, XRN2, YBX1, YBX3, YEATS2, YJU2, YPEL5, YRDC, YTHDC1, YWHAQ, YWHAZ, ZBED11, ZBTB21, ZBTB7A, ZC3H11A, ZC3H13, ZC3H14, ZC3H18, ZC3H4, ZC3HAV1, ZC3HC1, ZCCHC17, ZCRB1, ZFC3H1, ZFHX4, ZFR, ZFYVE19, ZHX1, ZMYM4, ZMYND8, ZNF106, ZNF593, ZNF609, ZNF638, ZNF639, ZNF654, ZNF687, ZNF708, ZNF740, ZNF771, ZNRF2, ZRANB2, ZYX

Column: MOL2-12-630-s008.xlsx-MAPK_ERK_superpath_genes-ADAM12
Genes (274): ARHGEF16, ARHGEF3, ARHGEF39, ARHGEF7, ARPC1A, ARPC1B, ARPC2, ARPC3, ARPC4, ARPC5, ARPC5L, ARRB1, ARRB2, ATF1, ATF4, BAD, BCL2L11, BLK, BRAF, BUB1, CALM1, CALM2, CALM3, CALML3, CALML5, CAMK1, CAMK1D, CAMK1G, CAMK2A, CAMK2B, CAMK2G, CAMK4, CAMKK1, CAMKV, CAPZA1, CAPZA2, CAPZB, CCT2, CDC25A, CDC25C, CDC42, CDKN1B, CEBPB, CFL1, CFL2, CIB1, CREB1, CREB3, CREB3L1, CREB3L2, CREB3L4, CREBZF, CRK, CTTN, DAPK1, DAPK2, DAPK3, DNM2, DUSP6, EDIL3, EEF2K, EIF4B, EIF5, ELK1, EMB, EPHA1, EPHA2, EPHA3, EPHA4, EPHA6, EPHA7, EPHA8, EPHB1, EPHB2, EPHB3, EPHB4, EPHB6, ESR1, ESR2, ETS1, ETV1, FBLN5, FERMT2, FGF1, FOS, FRS2, FSCN1, FSCN3, FURIN, FYN, FZD1, FZD10, FZD2, FZD4, FZD5, FZD9, GNA11, GNAI1, GNAI3, GRK2, GSK3B, GSN, H3C1, HMGN1, HRAS, HSP90AA1, HSP90AB1, HSP90B1, ICAM4, IGF2BP2, IMP3, IMP4, IMPA1, ITGA1, ITGA10, ITGA11, ITGA2, ITGA2B, ITGA3, ITGA4, ITGA5, ITGA6, ITGA7, ITGA8, ITGA9, ITGAD, ITGAE, ITGAL, ITGAM, ITGAV, ITGAX, ITGB1, ITGB1BP1, ITGB2, ITGB3, ITGB3BP, ITGB4, ITGB5, ITGB6, ITGB7, ITGB8, KRAS, KSR2, LAMTOR1, LAMTOR2, LAMTOR3, LCK, LIMK2, LYN, MAP2K1, MAP2K2, MAP2K3, MAP2K4, MAP2K5, MAP2K6, MAP3K2, MAP3K3, MAP3K8, MAPK1, MAPK3, MAPK6, MAPK7, MARK3, METTL1, MITF, MKNK1, MLC1, MXD1, MYLK3, NFKB1, NFKBIA, NFKBIB, NR4A1, NRAS, PAK1, PAX6, PEA15, PFN1, PFN2, PFN4, PIK3CA, PIK3CB, PIK3R1, PIK3R2, PKD1L2, PLA2G4A, PLD1, PPARA, PPARG, PPARGC1A, PPP1R12A, PPP3CA, PPP3R1, PRKAA1, PRKAA2, PRKAB1, PRKAB2, PRKACA, PRKACB, PRKAG1, PRKAG2, PRKAG3, PRKCA, PRKCB, PRKCD, PRKCE, PRKCG, PRKCH, PRKCI, PRKCZ, PTK2, PXN, RAC1, RAC2, RAC3, RACK1, RAF1, RAP1A, RAP1B, RASGRF1, RASSF5, RBL2, RGS1, RGS11, RGS13, RGS14, RGS16, RGS17, RGS18, RGS19, RGS2, RGS3, RGS4, RGS5, RGS6, RGS7, RGS7BP, RGS8, RGS9, RHOA, ROCK2, RPS6, RPS6KA1, RPS6KA5, RPTOR, RSPRY1, SHC1, SHC4, SHCBP1, SLA, SPRED1, SRC, STAT1, STAT3, STK11, SYN1, SYN3, TAL1, TH, TMOD1, TMOD2, TMOD3, TMOD4, VASP, VAV1, WASF1, YBX1, YES1, YWHAB, YWHAE, YWHAG, YWHAH, YWHAQ, YWHAZ

Column: MOL2-12-630-s008.xlsx-MAPK_ERK_superpath_related_pep-Unnamed_1
Genes (24): BRAF, CRK, CTTN, DAPK2, EEF2K, EIF4B, HSP90AB1, IGF2BP2, LYN, MAP2K2, MAP3K8, MAPK1, PEA15, PPP1R12A, PRKAA1, PRKCB, PXN, RGS14, RPTOR, SHC1, SHCBP1, VASP, YBX1, YWHAZ
